Paper: PMC8924666
Gene lists read by software from the paper's tables and supplementary files (Rummagene). Names were converted to human gene symbols, whatever the organism studied; row order is not kept.

Column: Table_1.xlsx-Table_S1-Table_S1_Pearson_correlation_of_23_m6A_regulatory_factors
Caption: safety and efficacy of Tecentriq, an anti-PD-L1 agent, in patients with advanced urothelial cancer (**Supplementary Table 4**)  IMvigor 210 cohort clinical information and important gene set score  Click here for additional data file
Genes (23): ALKBH5, CBLL1, ELAVL1, FMR1, FTO, HNRNPA2B1, HNRNPC, IGF2BP1, IGF2BP2, IGF2BP3, LRPPRC, METTL14, METTL3, RBM15, RBM15B, VIRMA, WTAP, YTHDC1, YTHDC2, YTHDF1, YTHDF2, YTHDF3, ZC3H13

Column: Table_1.xlsx-Table_S2-Table_S2_Immune_cell_marker_genes
Genes (767): ABAT, ABCA1, ABCB1, ABCD1, ABHD3, ABTB1, ACADM, ACAP1, ACP5, ACTG1, ACTN4, ACTR3, ADA2, ADAM12, ADAM28, ADAM8, ADAMTS12, ADAMTS3, ADCY9, ADGRE1, ADGRE3, ADRM1, AHCYL1, AHCYL2, AHNAK, AHSA1, AICDA, AIF1, AIM2, AKNA, AKR7A3, AKT3, ALCAM, ALDH1A2, ALDH3A2, ALDH9A1, ALOX15, AMPD2, AMT, ANK1, ANKRD22, ANXA5, APOBEC3A, APOL3, AQP3, AQP9, ARHGAP10, ARHGAP15, ARHGAP25, ARL1, ASB2, ASGR1, ASGR2, ATIC, ATM, ATP10D, ATP5F1A, ATP5F1B, ATP5MG, ATP6V1A, ATP6V1B2, AXL, B3GALNT1, B3GALT2, B3GAT1, BACH2, BASP1, BBS12, BCL11B, BCL2, BCL2L1, BCL6, BIRC3, BIRC5, BLK, BMI1, BRIP1, BST1, BST2, BTN2A2, BTN3A2, BTNL8, BZW2, C1GALT1C1, C1QB, C1QC, C1orf162, C1orf54, C2CD4A, C2CD4B, C3AR1, C5AR2, C5orf15, CA2, CALD1, CAMTA1, CAPG, CAPZA1, CARD8, CASP3, CASP5, CASQ1, CAVIN2, CBX6, CCDC88A, CCL1, CCL13, CCL14, CCL18, CCL20, CCL21, CCL23, CCL26, CCL3L1, CCL3L3, CCL4, CCL5, CCNA1, CCNA2, CCNB1, CCR2, CCR5, CCR7, CCR9, CCT6B, CD101, CD109, CD14, CD151, CD160, CD180, CD19, CD1D, CD2, CD200, CD207, CD209, CD22, CD27, CD300E, CD300LB, CD300LF, CD302, CD33, CD36, CD37, CD38, CD3D, CD3E, CD3G, CD4, CD40, CD47, CD48, CD52, CD53, CD55, CD59, CD6, CD63, CD68, CD69, CD7, CD70, CD72, CD79B, CD83, CD84, CD86, CD8A, CD96, CDA, CDC25C, CDC5L, CDC7, CDH2, CDH3, CDHR1, CDK5, CDK5R1, CDKN3, CEACAM3, CEACAM8, CEBPA, CENPF, CETN3, CFHR3, CFL1, CFLAR, CFP, CHRM3, CHST12, CHST15, CLCN5, CLEC10A, CLEC17A, CLEC1A, CLEC4A, CLEC4C, CLEC5A, CLEC7A, CLEC9A, CLIC2, CLIC3, CLTB, CMA1, CMKLR1, CNPY3, CNPY4, CNR1, CNR2, COL23A1, COL4A1, COL4A4, COL5A3, COX7A2L, CPA3, CPM, CR2, CREB1, CREB3L4, CREB5, CRTAM, CRTC2, CRTC3, CRYBB1, CSE1L, CSF1, CSF1R, CSF2, CSF2RA, CSF3R, CSNK2A2, CSRP2, CSTA, CSTB, CTBS, CTPS1, CTSD, CTSG, CTSS, CTSZ, CXCL1, CXCR1, CXCR2, CXCR4, CXCR6, CYBB, CYLD, CYP27A1, CYP27B1, CYRIA, CYTH1, DAB1, DAB2, DACH1, DAPK1, DAPK2, DAPP1, DARS1, DAXX, DAZAP2, DBNL, DCAF12, DDX17, DDX55, DEPDC5, DGKH, DHFR, DLC1, DLEU7, DLL4, DNAJC12, DOC2B, DOCK9, DPP4, DPYD, DRC2, DUSP14, DUSP2, DUSP6, DYNLL1, DYRK2, EGR3, EIF1, EIF3M, EIF4A1, ELMO2, ELMOD3, EMP1, EMP3, ENC1, ENG, ENPP1, ENTPD5, ERBB3, ESCO2, ETS1, EVI5, EXO1, EXOC6, EXOSC9, EZH2, F11R, F12, F13A1, FABP1, FABP5, FADD, FASLG, FBXO30, FCAR, FCER1A, FCER1G, FCGR1A, FCGR2A, FCGR2B, FCGR2C, FCGR3A, FCGR3B, FCN1, FCRL1, FCRL2, FCRL3, FCRL4, FCRL5, FCRL6, FCRLA, FERMT3, FES, FFAR2, FGF18, FGF2, FGF7, FKBP4, FLT3LG, FN1, FOSB, FOSL1, FOXP3, FPR1, FPR2, FRAT2, FRMD4A, FST, FSTL1, FTL, FUCA1, FURIN, FUT4, FUT5, FYN, FZD2, FZR1, GAB3, GABARAP, GASK1B, GATA2, GATA3, GATM, GBP3, GDE1, GEMIN6, GFPT2, GIPR, GLIPR1, GLS2, GLUD1, GM2A, GMPR, GNAI1, GNG7, GNLY, GPR137B, GPR18, GPR183, GPR25, GPR27, GPR65, GPRC5C, GPSM3, GPT2, GPX1, GRB2, GREM2, GRIN1, GSS, GSTA4, GUSB, GZMA, GZMH, GZMK, GZMM, HAL, HAPLN3, HAVCR1, HDAC9, HDC, HDGFL2, HELLS, HEY1, HIGD1A, HIVEP2, HK3, HLA-DMB, HLA-DOB, HLA-DPA1, HLA-DPB1, HLA-DQA1, HLA-DQA2, HLA-E, HNMT, HOXA1, HRH1, HS2ST1, HS3ST1, HSD11B1, HSPA4, HSPA6, HSPB6, HTR2B, HUNK, HVCN1, IARS1, ICAM2, ICAM3, IDH3A, IFI16, IFITM2, IFT80, IGF1, IGF2, IGFBP5, IGSF6, IKZF1, IL10RB, IL12A, IL17A, IL17C, IL17F, IL17RA, IL17RC, IL17RE, IL18BP, IL1RN, IL21R, IL23A, IL26, IL2RB, IL32, IL34, IL3RA, IL4R, IL5RA, ILDR1, INKA2, INPP5F, IRAG2, IRF1, ISM2, ITGA2B, ITGA4, ITGA9, ITGAL, ITGAM, ITGB1, ITGB2, ITGB4, ITIH2, ITK, IVNS1ABP, KANK2, KDM4C, KIF11, KIR2DL1, KIR2DL2, KIR2DL3, KIR2DS1, KIR2DS2, KIR2DS4, KIR2DS5, KIR3DL1, KIR3DL2, KIRREL3, KLF5, KLHL21, KLHL7, KLRC1, KLRF1, KLRG1, KNTC1, KRT23, KRT80, KRT86, L1CAM, LAIR2, LAMC1, LAMP2, LAMP3, LCK, LCORL, LDB3, LGALS1, LGMN, LILRA5, LILRB5, LIME1, LIPA, LMNB1, LONRF3, LRP1, LRRC32, LRRC42, LSP1, LST1, LTC4S, LTK, MAGED1, MAK, MAN1B1, MAPK7, MARCKSL1, MARCO, MBP, MC5R, MDH1, METRNL, METTL21A, MFAP3L, MGAM, MICA, MICAL3, MICB, MINPP1, MLST8, MMD, MMP12, MMP15, MMP25, MNDA, MOCOS, MPL, MPZL1, MRC1, MS4A1, MS4A2, MS4A6A, MSRB1, MYC, MYL6B, NAA16, NCAM1, NCF1, NCOA4, NCR1, NCR2, NDUFB9, NEFL, NFATC2IP, NFKBIA, NIBAN3, NKG7, NME8, NOL11, NOS2, NOTCH3, NPL, NR4A3, NRP1, NRP2, NTRK1, NUCB2, NUF2, OFD1, OGT, OSBPL1A, P2RX5, P2RY10, P2RY14, PARVG, PDCD1, PDCD1LG2, PDCD6, PDE4B, PDE6C, PDGFRL, PDIA4, PDPN, PELO, PGGHG, PHLDA1, PHRF1, PIK3IP1, PILRA, PKD2L2, PKM, PLA2G4A, PLAU, PLEK, PNOC, PNPLA6, PORCN, PQBP1, PRC1, PRDX1, PROK2, PRSS23, PSAP, PSAT1, PSMC4, PTGDR2, PTGER2, PTGES2, PTGIR, PTGS1, PTGS2, PTRH2, RAB1A, RAB27B, RAB38, RAE1, RAET1E, RALB, RARA, RBMS3, RCSD1, RDX, REPS1, RETNLB, RETREG1, RGS1, RGS16, RHOA, RNASE2, RNASE3, RNF125, RNF128, RNF141, RPL37A, RPS24, RPS7, RPS9, RRAGD, RRP12, RTKN2, RUBCN, RUNX2, RYR1, S100A12, S100A4, S100A8, S100A9, SAMSN1, SAV1, SCG2, SDCBP, SEC14L1, SELE, SELL, SELP, SERTAD2, SETD7, SFXN3, SH2D6, SH3KBP1, SIGLEC1, SIGLEC10, SIGLEC14, SIGLEC5, SIGLEC6, SIGLEC7, SIGLEC8, SIGLEC9, SIK1, SIRPA, SIRPG, SIT1, SKAP1, SLA, SLAMF9, SLC15A3, SLC18A2, SLC25A37, SLC35B3, SLC6A4, SLC7A7, SMAD4, SMCO4, SNURF, SORL1, SOX5, SP100, SPCS3, SPIB, SPP1, SRA1, ST3GAL6, ST8SIA4, STAB1, STAC, STAP1, STAT5A, STAT5B, STEAP4, STX4, SYNM, TACSTD2, TAGAP, TAL1, TBX21, TCL1A, TEX264, TFEC, THBD, THUMPD2, TIGIT, TIMM13, TIPIN, TLR8, TLR9, TMBIM6, TMED2, TMPRSS3, TNFAIP2, TNFRSF10C, TNFRSF11A, TNFRSF17, TNFRSF1A, TNFRSF6B, TNFSF14, TNIP2, TOGARAM2, TOX4, TPK1, TRADD, TRAF1, TRAF3IP2, TRAT1, TREM1, TREM2, TREML1, TREML4, TRIB2, TSLP, TXNIP, TYRO3, UBA52, UBASH3A, UBD, ULBP1, UPK3A, UPP1, UQCRB, USP9Y, VCAM1, VIM, VNN1, VNN2, WIPF1, WNT5B, XPO6, XRCC6, YBX2, ZAP70, ZCCHC2, ZCRB1, ZEB2

Column: Table_1.xlsx-Table_S4-Unnamed_1
Genes (410): ACER2, ACOXL, ACSM6, ADAM19, ADAMTS2, ADGRF1, ADGRG2, ADH6, ADIRF, ADRA2C, AGR2, AHNAK2, AIM2, AKR1C2, ALDH1L1, ALDH1L2, ALOX5AP, ALPK2, ANXA10, AOAH, APCDD1L, AQP9, ARSI, ASPNAT, ATP1A4, ATP6V1B1, B4GALNT1, B4GALNT4, BCAS1, BCL2A1, BHMT, BMP3, BNC1, BTBD16, BTNL9, C1QA, C1QB, C1QC, C2orf72, C3AR1, C5orf46, CA4, CACNA1D, CACNA1I, CALML5, CAPN13, CAPN8, CAPN9, CAPNS2, CASP14, CASQ1, CCDC80, CCL13, CCL15, CCL18, CCL21, CCL3, CCL4, CCN5, CCSER1, CD109, CD163, CD209, CD38, CDH23, CDH26, CDHR1, CDX2, CFAP74, CHI3L1, CHMP1B, CHRDL2, CHST11, CLCA4, CLMP, CMKLR2, CNTNAP2, CNTNAP3, COL10A1, COL11A1, COL26A1, COMP, CPA4, CRH, CRTAC1, CSF3, CTHRC1, CTSE, CTSV, CTTNBP2, CXCL1, CXCL10, CXCL11, CXCL13, CXCL5, CXCL9, CYBB, CYP26B1, CYP3A5, CYP4B1, CYP4F12, CYP4F2, CYP4F22, CYP4F8, CYSRT1, DACH2, DEGS2, DEPDC7, DES, DHRS2, DHRS9, DIRAS2, DLGAP1, DLX3, DPP4, DPT, DPYSL5, DSC2, DSC3, DSG3, EEF1A2, EFEMP1, EMX2, EN2, ENTPD3, EPS8L3, EREG, ERN2, EVA1A, EVPLL, F3, FABP6, FAM174B, FAM20A, FAM3B, FAM3D, FAP, FBN2, FCGR1A, FCGR2A, FCGR3A, FGFBP1, FIBIN, FMO1, FN1, FNDC1, FOXA1, FOXD1, FOXL2, FOXL2NB, FPR1, FREM2, FSD1, FSTL4, FXYD4, GABRP, GAGE2B, GAGE2D, GAL, GAS1, GATA4, GBP5, GDPD2, GFPT2, GGT6, GNG4, GNLY, GPC6, GPR15LG, GPX2, GREM1, GRHL3, GSDMC, GSTA1, GSTM2, GUCA2A, GXYLT2, GZMA, GZMB, HAVCR1, HIC2, HID1, HK3, HMGA2, HMGCS2, HNF1B, HOXB13, HOXC10, HOXC11, HOXC13, HOXC4, HOXC6, HOXC8, HOXC9, HOXD11, HOXD13, HPGD, HPSE, HS3ST3A1, HS3ST6, HS6ST3, HSD17B2, HTRA3, IDO1, IGDCC3, IGF2BP1, IGF2BP2, IGF2BP3, IGFL2, IL2RA, IL36RN, IL6, IL7R, INA, INHBA, IRX4, ISLR, IYD, KANK4, KIAA1755, KIF1A, KLHDC7A, KLHDC7B, KLK10, KLK3, KLK5, KLK6, KLK7, KLK8, KRT13, KRT14, KRT20, KRT5, KRT6A, KRT6B, KRT6C, KRT81, KRTAP5-9, KSR2, L1CAM, LAMA1, LAMA3, LCN2, LGALS4, LILRA6, LILRB2, LILRB4, LMX1B, LRFN2, LRRC15, MAGEA11, MAGEA3, MAGEA6, MARCO, MELTF, MFAP5, MMEL1, MMP3, MMP7, MMP9, MRC1, MS4A4A, MSI1, MSLN, MT1M, MT2A, MTUS2, MUC16, MUC2, MYBPC1, MYCN, MYT1, NCF2, NHERF4, NMU, NNMT, NSG1, PACRG, PADI3, PAGE2, PCOLCE2, PCP4L1, PCSK1N, PCSK9, PDCD1LG2, PDZK1IP1, PHGR1, PI3, PLA2G2F, PLA2G4F, PLEKHG4B, PLIN5, PLPP4, PM20D1, PNCK, POF1B, POSTN, PPP1R14C, PRAME, PRRX1, PSCA, PTCHD1, PTHLH, PTPRZ1, PVALB, RAET1E, RAMP1, RARRES1, RBBP8NL, RFLNA, RGS20, RHBG, RNF128, ROR2, RORC, RRAD, RSPO4, S100A14, S100A2, S100A7, S100A7A, S100A8, S100A9, S100P, SAXO5, SCEL, SCNN1B, SCNN1G, SCUBE2, SEMA6A, SERPINA1, SERPINA3, SERPINB13, SERPINB2, SERPINB3, SERPINB4, SERPINB7, SFRP2, SFRP4, SGK2, SHD, SHH, SIGLEC15, SLC14A1, SLC16A1, SLC30A2, SLC44A4, SLC5A7, SLC6A4, SLC9A2, SLC9A4, SLCO1B3, SLITRK6, SLPI, SMTNL2, SNCG, SNX31, SPHK1, SPINK1, SPMIP5, SPRR2A, SPRR2D, SPTSSB, SULF1, SULF2, SULT2A1, SYT8, SYTL5, TAC3, TBX1, TBX3, TEKT5, TENM2, TFPI2, TGFBI, TH, TLR8, TLX1, TM4SF19, TMEM45A, TMPRSS2, TMPRSS4, TNC, TNFAIP6, TNNC1, TOX3, TPTE, TRHDE, TSPEAR, TUBA3E, UCHL1, UGT1A1, UGT1A6, UPK1A, UPK2, UPK3A, UPK3B, USH1C, VAX2, VSIG2, VSIG4, VSNL1, WSCD2, WT1, YBX2, ZBED2, ZBTB7C, ZBTB8B, ZIC1, ZNF492

Column: Table_1.xlsx-Table_S4-Unnamed_10
Genes (413): ACER2, ACOXL, ACSM6, ADAM19, ADAMTS2, ADGRF1, ADGRG2, ADH6, ADIRF, ADRA2C, AGR2, AHNAK2, AIM2, AKR1C2, ALDH1L1, ALDH1L2, ALOX5AP, ALPK2, ANXA10, AOAH, APCDD1L, AQP9, ARSI, ASPNAT, ATP1A4, ATP6V1B1, B4GALNT1, B4GALNT4, BCAS1, BCL2A1, BHMT, BMP3, BNC1, BTBD16, BTNL9, C1QA, C1QB, C1QC, C2orf72, C3AR1, C5orf46, CA4, CACNA1D, CACNA1I, CALML5, CAPN13, CAPN8, CAPN9, CAPNS2, CASP14, CASQ1, CCDC80, CCL13, CCL15, CCL18, CCL21, CCL3, CCL4, CCN5, CCSER1, CD109, CD163, CD209, CD38, CDH23, CDH26, CDHR1, CDX2, CFAP74, CHI3L1, CHMP1B, CHRDL2, CHST11, CLCA4, CLMP, CMKLR2, CNTNAP2, CNTNAP3, COL10A1, COL11A1, COL26A1, COMP, CPA4, CRH, CRTAC1, CSF3, CTHRC1, CTSE, CTSV, CTTNBP2, CXCL1, CXCL10, CXCL11, CXCL13, CXCL5, CXCL9, CYBB, CYP26B1, CYP3A5, CYP4B1, CYP4F12, CYP4F2, CYP4F22, CYP4F8, CYSRT1, DACH2, DEGS2, DEPDC7, DES, DHRS2, DHRS9, DIRAS2, DLGAP1, DLX3, DPP4, DPT, DPYSL5, DSC2, DSC3, DSG3, EEF1A2, EFEMP1, EMX2, EN2, ENTPD3, EPS8L3, EREG, ERN2, EVA1A, EVPLL, F3, FABP6, FAM174B, FAM20A, FAM3B, FAM3D, FAP, FBN2, FCGR1A, FCGR2A, FCGR3A, FGFBP1, FIBIN, FMO1, FN1, FNDC1, FOXA1, FOXD1, FOXL2, FOXL2NB, FPR1, FREM2, FSD1, FSTL4, FXYD4, GABRP, GAGE2B, GAGE2D, GAL, GAS1, GATA4, GBP5, GDPD2, GFPT2, GGT6, GNG4, GNLY, GPC6, GPR15LG, GPX2, GREM1, GRHL3, GSDMC, GSTA1, GSTM2, GUCA2A, GXYLT2, GZMA, GZMB, HAVCR1, HIC2, HID1, HK3, HMGA2, HMGCS2, HNF1B, HOXB13, HOXC10, HOXC11, HOXC13, HOXC4, HOXC6, HOXC8, HOXC9, HOXD11, HOXD13, HPGD, HPSE, HS3ST3A1, HS3ST6, HS6ST3, HSD17B2, HTRA3, IDO1, IGDCC3, IGF2BP1, IGF2BP2, IGF2BP3, IGFL2, IL2RA, IL36RN, IL6, IL7R, INA, INHBA, IRX4, ISLR, IYD, KANK4, KIAA1755, KIF1A, KLHDC7A, KLHDC7B, KLK10, KLK3, KLK5, KLK6, KLK7, KLK8, KRT13, KRT14, KRT20, KRT5, KRT6A, KRT6B, KRT6C, KRT81, KRTAP5-9, KSR2, L1CAM, LAMA1, LAMA3, LCN2, LGALS4, LILRA6, LILRB2, LILRB4, LMX1B, LRFN2, LRRC15, MAGEA11, MAGEA3, MAGEA6, MARCO, MELTF, MFAP5, MMEL1, MMP3, MMP7, MMP9, MRC1, MS4A4A, MSI1, MSLN, MT1M, MT2A, MTUS2, MUC16, MUC2, MYBPC1, MYCN, MYT1, NCF2, NHERF4, NMU, NNMT, NSG1, PACRG, PADI3, PAGE2, PCOLCE2, PCP4L1, PCSK1N, PCSK9, PDCD1LG2, PDZK1IP1, PHGR1, PI3, PLA2G2F, PLA2G4F, PLEKHG4B, PLIN5, PLPP4, PM20D1, PNCK, POF1B, POSTN, PPP1R14C, PRAME, PRRX1, PSCA, PTCHD1, PTHLH, PTPRZ1, PVALB, RAET1E, RAMP1, RARRES1, RBBP8NL, RFLNA, RGS20, RHBG, RNF128, ROR2, RORC, RRAD, RSPO4, S100A14, S100A2, S100A7, S100A7A, S100A8, S100A9, S100P, SAA1, SAXO5, SCEL, SCNN1B, SCNN1G, SCUBE2, SDSL, SEMA6A, SERPINA1, SERPINA3, SERPINB13, SERPINB2, SERPINB3, SERPINB4, SERPINB7, SFRP2, SFRP4, SGK2, SHD, SHH, SIGLEC15, SLC14A1, SLC16A1, SLC30A2, SLC44A4, SLC5A7, SLC6A4, SLC9A2, SLC9A4, SLCO1B3, SLITRK6, SLPI, SMTNL2, SNCG, SNX31, SPHK1, SPINK1, SPMIP5, SPRR2A, SPRR2D, SPTSSB, SULF1, SULF2, SULT2A1, SYT8, SYTL5, TAC3, TBX1, TBX3, TEKT5, TENM1, TENM2, TFPI2, TGFBI, TH, TLR8, TLX1, TM4SF19, TMEM45A, TMPRSS2, TMPRSS4, TNC, TNFAIP6, TNNC1, TOX3, TPTE, TRHDE, TSPEAR, TUBA3E, UCHL1, UGT1A1, UGT1A6, UPK1A, UPK2, UPK3A, UPK3B, USH1C, VAX2, VSIG2, VSIG4, VSNL1, WSCD2, WT1, YBX2, ZBED2, ZBTB7C, ZBTB8B, ZIC1, ZNF492
